Paper: PMC8219788
Gene lists read by software from the paper's tables and supplementary files (Rummagene). Names were converted to human gene symbols, whatever the organism studied; row order is not kept.

Column: 41598_2021_92174_MOESM7_ESM.xlsx-Table_S9-Tree_figure
Caption: published. More details and comparison with other euglenid transcriptomes are given in Supplementary Table **S1**  Supplementary Tables S1-S10
Genes (10): RPS13 RPS15 RPS16 RPS17 RPS18 RPS19 RPS20 RPS21 RPS23 RPS5
